Source: Rummagene, which extracts columns of genes from supplementary tables. Genes are given as human symbols even where the study used another organism, and not in the table's order.

Genes (657): RAB29, RAP2A, LPCAT3, CLCN6, DCAF11, CCSER2, MARVELD1, KMT5B, MSL3, PRUNE1, NDUFS5, MIER3, MORC4, PRDM6, FOXO3, CLIP3, CHP1, GCC1, SMIM14, S1PR3, CHMP2B, GDF11, ACSS3, CASP1, TMEM8B, ZNF24, TMCO4, IFIT1, TANC1, SUSD6, ADAR, TP53INP2, BCL6, RAB24, CLCN3, TRIM38, IREB2, TRAF3IP2, AIFM1, FCGRT, PHYHD1, UCK1, ZNF875, ANKRD50, IL1R1, RBM15B, SREBF2, STK38L, FKBP7, TMEM141, RWDD1, NUDT9, UBTD2, CXXC1, PRSS35, TASOR, APEX1, DNAJC4, CNP, PHLDA3, NDUFB9, LIFR, RAB11FIP2, CHMP1B, PCM1, KLHL20, PEX2, ZNF189, NSD1, PRDX5, ZNF426, ZNF608, SEPHS1, CCDC80, CHML, MCC, DYM, ADAMTS15, MAP3K12, NIPBL, SLCO3A1, SLC25A3, MOB1A, NKIRAS2, GGT7, ERBIN, TBPL1, IFITM3, SOD2, MLF1, SRGAP2B, FGFR1OP2, ZNF106, USP33, HACD1, PRKCI, MOCS2, LIN7A, C9orf85, PARD3, MARCHF5, CRTC3, GTF2IRD2B, TCF7L2, SPNS1, HS1BP3, RFX7, LZTS1, TRIM69, PCGF3, LAMA2, MON2, TMEM219, UBE2H, NONO, CLN5, SLC50A1, ERP29, B4GALT5, TNKS2, TRAK1, ZNF277, LXN, ACSS2, TFDP2, AKAP13, LRCH1, SLC12A8, MARCKSL1, HMGN1, ANAPC16, P3H1, SERF2, KEAP1, ANGPTL1, RPRD1B, CYB561A3, ZNF644, LMOD1, TRAFD1, CTSO, SLC44A1, NFX1, PPM1D, CIRSR, AGBL5, DAAM2, MICAL2, NT5DC1, NFYB, SMARCA5, OST4, CD302, NEK9, SELENON, SPRY1, SELENBP1, CASP7, HSPB8, RAB12, SLC12A6, SMCR8, ANKMY2, IRAK4, FEZ1, EIF4EBP2, OGFOD3, CDK15, STX3, ECH1, C21orf91, ZNF627, KDM3B, ZHX1, PIGM, NICN1, ARID1B, SLC38A6, ABHD4, BAZ1B, PPM1M, COX14, LGMN, WBP1, ATP10D, TMEM164, SPAST, ZNF436, BNC2, EPC2, CAND1, TMEM167A, NUCB1, OSBPL2, IFI27L1, BMF, C4B, LNX2, CSF1, ME1, ISCU, FADS2, ACSF2, CNOT2, PLXDC2, PIK3R1, GDF5, TGIF2-RAB5IF, PSMB8, MED13, EXOSC1, SALL2, DDOST, SPPL2A, NCOA4, P2RX4, TMEM14C, DIS3L, SNX13, ARL14EP, ZNF12, SGMS1, IFI6, NAMPT, CTBP2, UBAC2, PDZRN3, XPC, VPS41, TMCC1, JUP, ETAA1, CDC42EP4, RPL17-C18orf32, FBXL7, HIPK1, ROBO1, DENND2B, MAP3K2, DPP8, SCD5, SPSB1, NIT1, CDKN1A, STRN, STAT5B, SOS2, TSC22D3, TMEM98, TM2D3, EFNA4, SCD, ASAP3, F8A1, NPEPPS, PARD3B, PSKH1, ZNF226, CARD16, TTC28, TRAPPC6A, BIN1, ARHGEF12, RNF122, CHD4, HLX, PHACTR4, AP5M1, COL5A1, OS9, CRTAP, ZBED11, VPS11, SERPINB1, EI24, SIAH2, ZNF761, ATAD1, COP1, BST1, HABP4, ITM2B, PCK2, ZNF706, RIDA, TSPAN6, INTS7, DNAJC14, NENF, SCARB2, DZIP3, TSLIG2, TSTD2, EFCAB14, FECH, KIDINS220, RPS4X, CTSF, BTG2, HBD, AFF1, IRF2, ZNF496, UTP14C, GMPS, SLC49A4, PLAAT3, NUDT18, CDKN1B, RBM23, NEU1, CFB, DIP2C, BZW2, ZKSCAN8, ARL6IP5, PCMTD1, PGPEP1, ACOX2, SMARCA1, SAT2, SCMH1, ELF4, ARHGAP42, AASDHPPT, ATP2C1, G0S2, ARMCX6, SLC2A12, NIN, ZNF160, GRAMD2B, TMLHE, CRISPLD2, SEC31A, GAPVD1, GCNT1, RBMX2, NAPA, MAP2K2, ACTA2, SPATS2, KMT2C, KDM6A, PRKAR1B, C1orf198, FDXR, ANKRD13C, EPS15, S1PR1, CUL3, MLLT3, ARL15, BTN3A3, PRKG1, YES1, TBCEL, NMRK1, SYS1, DBP, BCAS3, SLC44A2, TOP2B, CDC37L1, SH3BGRL, TCAF1, CCDC6, DCUN1D1, FOXN3, OMG, ATXN7L3, SUOX, TADA2B, ASAH1, VAMP5, SNX1, SRC, PTPN2, ZNF184, RUFY3, FAM133B, FBXO44, SOBP, NSMCE2, EFEMP1, FUT8, CYTH3, GALC, ATMIN, PLEKHG2, DDX3X, FBXO22, NYNRIN, BSG, TBC1D2B, COA5, RBM4, TBC1D15, TBK1, ZNF740, IFIH1, TBC1D5, FERMT2, LHFPL6, TUG1, MIER1, DHX32, AMOTL1, MMP19, IFNAR2, NINJ1, BOD1, KDM4A, ZNF791, RFC1, TSC22D1, LDB2, FRRS1, TRANK1, PNRC1, CHMP3, EPHX1, APPBP2, ZMYM2, TRIM5, GATA6, LAPTM4B, HADH, DBT, SETD2, RPS27L, DYRK1A, TP53I3, PARP9, SLC35E2B, THBS3, EIF2AK3, ZBED1, ATOSA, SMPDL3A, LIMK2, SMARCC2, F2RL1, CMBL, STXBP5, DVL2, SDHAF1, ZNF385A, MTHFR, PLSCR1, REPS1, APOL3, TNFRSF1A, NUP160, STX17, FEM1B, GPC1, H3-3A, PUM1, PDK2, SESN2, SH3GLB1, SNX18, MYH10, USP21, NAP1L1, GNAQ, GSR, PIM1, ACBD6, RNF135, SESN1, DOCK11, TMEM183A, PDCD4, EFNB1, PDE4DIP, ZNF561, KLHDC3, WASL, F10, CERS6, SNX4, WAC, TSHZ1, NCOA7, ARHGEF3, CPSF2, DDR1, R3HDM1, ARNT, NCOA1, TMEM60, ALDH1A1, ZFX, SLC9A9, ELOVL5, PDGFRL, PHF6, USP47, PBX1, RBM4B, RAMP1, LAMP2, SLC35D2, PHF2, DOCK1, PSMB9, ETFRF1, FMR1, C3orf38, CNTNAP1, IST1, ARHGEF18, MCEE, SLC40A1, KAT2B, SPIDR, PBXIP1, ADM, MEIS1, CASK, OLFML1, SERPINH1, IDH1, GNAS, TMEM119, AQP11, ASH2L, GLMP, PIKFYVE, STAT3, ITGAV, TMEM64, CUL5, PABIR1, BRD10, NEU3, PRKACB, DNAJC1, PLSCR4, MEX3C, SPESP1, TMT1A, NFKB1, BTAF1, LRRC17, BBS1, SENP2, ZMAT3, AK1, PKD2, BRMS1L, HNRNPH2, PLEKHA5, FKBP11, HS2ST1, SHFL, RNF38, ABHD14A, FBXO21, COL12A1, AZI2, SPOPL, LYNX1, MDM2, PER3, ALDH3A2, EDEM2, BNIP1, CTCF, GGPS1, PSPH, GSTA4, UBXN1, MBD1, PSEN1, TNFRSF14, PLK2, RBBP4, REV3L, PPP4R3A, CNTN3, TBL1XR1, HNRNPF, TRIAP1, NUPR1, CRLS1, AKAP8L, PHIP, IFI16, RBM12B, KIF13A, FAM168B, GABARAP, PLN, ARIH1, ALAS1, IFI35, SNRK, TAP1, SHISA4, SLC25A38, RTL8B, TCEAL1, ANKHD1-EIF4EBP3, ZHX2, CLDND1, RBMXL1, MID2, DCAF10, VEZT, GBP1, DNASE2, TBC1D22B, COPS5, CDK13, P2RX7, GLA, VPS35L, DENND4C, FZD7, MAP2K5, RANBP9, HIVEP1, ZFYVE26, IL13RA1, UBA7, NFAT5, CBLB, PPIC, NREP, NUDT7, CNN2, VTN, PIP4K2A, YAE1, AASS, IFITM2, HSD17B14, HNRNPA0, TANK, EPHB4, LAMP1, EIF1B, GSTM2, PHETA2, SKP2, APOL6, NOA1, TMEM260, SOCS1, WDR82, ZC3H11A, ASF1A, ZNF79, TAF11
Column: 41598_2023_33779_MOESM3_ESM.xlsx-Suppl_Table_3a-Unnamed_9
Caption: (TPM), and clustered (Cluster 3.0) using Euclidean distance and complete linkage (see Supplemental Table **2**)  Supplementary Tables

Genes (17): CDKN1A, AQP11, COPS5, SOD2, PTPN2, OS9, NUPR1, PIK3R1, CDKN1B, USP21, EDEM2, PRKG1, PDCD4, UBXN1, UBAC2, ERP29, EIF2AK3
Column: 41598_2023_33779_MOESM3_ESM.xlsx-Suppl_Table_3a-Unnamed_11
Caption: (TPM), and clustered (Cluster 3.0) using Euclidean distance and complete linkage (see Supplemental Table **2**)  Supplementary Tables

Genes (175): MYO9A, ARHGAP10, STC1, TMEM35A, ESM1, MT2A, BCAP29, PCMT1, IARS2, DOCK7, MET, PHC2, SPRED1, MTDH, JRKL, ARSJ, MYEOV, FAF2, CAVIN1, LSM5, COPS4, SYNJ2, AIDA, HMGA1, YBX1, SKIC3, FN3KRP, TMED7-TICAM2, ECI2, ABLIM3, RABGEF1, PARVB, GSN, FAM114A1, GYS1, CLIC1, DYNLRB1, ABI1, RGS20, NEDD8, DYNLT3, VDAC2, SREK1IP1, COTL1, DTD1, NES, PXN, FAM216A, ARF1, BMAL2, SAMD4A, BZW1, C11orf68, ASMTL, AGPAT2, CAPZA1, STARD13, TBC1D23, FOXD1, LCE3A, CCT4, PITPNC1, LCE2A, TACC1, RPL7L1, SLC35A3, PFKP, NT5E, CCDC50, SMURF2, EIF3I, MCL1, CAMK1, ARF6, TRIO, RASA1, CDCP1, AARS2, ELOVL1, FIP1L1, PRPF6, DGUOK, ITPR3, ERRFI1, RFT1, LPXN, CAMK2N1, CAPN2, TBL2, SSR3, KCTD9, ECHS1, AKR7A2, IGF2BP2, FRMD6, PPIA, ABL2, VIM, PURA, RCAN3, CALM2, FAM107B, TSC22D2, SERPINE1, P3H2, NMD3, KRTAP2-3, SNX6, L1CAM, SH3BP4, SLC20A1, DNAJC25-GNG10, CPEB2, MYC, MTREX, NTAN1, BIRC2, RNF114, ABCA2, IGIP, SLC35E1, CERKL, MTMR1, UBE2V1, CAP1, TNFRSF6B, ACTR6, PRPF4, NUMB, POLR2C, UGCG, PLAUR, ATP5PD, ST3GAL3, SH3BGRL3, HAS2, SLC15A4, BRI3, COL13A1, MBD2, SDHAF4, GNB1, KLHL36, GALNT6, UAP1, EPN2, RNF24, SLC25A36, CCN2, TBC1D2, HIVEP2, GLUD1, STYX, MYADM, PFDN1, DAD1, EIF3D, PINK1, GLCE, LIF, CPNE7, FOXK1, SMIM3, HSPB7, HK2, CFL2, RTL8C, BCAR1, LNPK, HARS2, SPRY2, ACOT9, MYL12A, MSANTD3, CYFIP1
Column: 41598_2023_33779_MOESM3_ESM.xlsx-Suppl_Table_3b-Unnamed_9
Caption: (TPM), and clustered (Cluster 3.0) using Euclidean distance and complete linkage (see Supplemental Table **2**)  Supplementary Tables

Paper: PMC10122657
